Paper: PMC11920881
Gene lists read by software from the paper's tables and supplementary files (Rummagene). Names were converted to human gene symbols, whatever the organism studied; row order is not kept.

Column: IID3-13-e70116-s001.docx-0-Analyte; IID3-13-e70116-s001.docx-1-Analyte
Genes (6): TSLP, IFNG, IL6, IL5, IL4, IL13
